Source: Rummagene, which extracts columns of genes from supplementary tables. Genes are given as human symbols even where the study used another organism, and not in the table's order.

Genes (11): ATF3 BCL6 CCL2 EGR1 FOS HOXA7 ICAM1 IL6 KDM3A NR4A1 RELB
Column: 11658_2021_283_MOESM2_ESM.docx-0-Name
Caption: standardized to β-actin levels. All primers used for qRT-PCR are listed in Additional file **2**  Additional file 2: Table S1. Primers used for quantitative RT-PCR

Genes (547): ABCA10 ABCG4 ACP5 ACSM3 ACSS1 ADAMTS1 ADAT3 ADGRG6 ADRA1B AFP AGBL3 AKR1C1 ALAS2 ALDH1A1 ALDH1L1 AMDHD1 AMPD3 ANK1 ANKRD2 ANKRD63 ANKRD7 ANXA10 ANXA8 APLN APOLD1 ARC ARG2 ARHGAP40 ARTN ASB14 ASIC3 ASRGL1 ATAT1 ATF3 ATP2C2 ATPSCKMT B3GNT7 B4GALT4 BAIAP2L2 BCL2A1 BCL6 BEAN1 BEND3 BEX2 BMX BRSK2 C11orf91 C1GALT1C1L C1QTNF12 C1S C1orf116 C22orf23 C3AR1 C3orf49 C5AR2 C6orf163 C9orf152 CABLES1 CACNA1B CACNA1H CACNA2D4 CACNB4 CAMK1G CAMK2B CAND2 CAPN6 CBLB CBX6 CC2D1B CCDC142 CCDC160 CCDC198 CCDC80 CCDC81 CCL2 CCL20 CCM2L CCNE1 CCNE2 CCRL2 CD274 CD4 CD69 CD72 CD74 CD79B CD93 CD99 CDC25A CDH15 CDH17 CDH3 CDK18 CEACAM16 CEACAM20 CFAP44 CFAP45 CHAC2 CHD5 CHKB CHMP4C CHPF CIMAP1B CIMAP1C CIMAP1D CLDN5 CLEC12B CLEC2B CLSTN2 CMTM1 CNIH3 COL1A1 COL9A2 CP CPA3 CPM CREB3L1 CREB5 CRISPLD2 CSGALNACT1 CSN3 CXCL8 CYP2U1 CYP4Z1 DACT3 DDIT3 DDIT4 DEF6 DEFB124 DENND1C DENND2A DEPP1 DERA DGCR8 DGKG DHDH DHRS2 DHRS3 DIO2 DLL3 DNAI7 DOK3 DRD4 DRGX DTNA DTX4 DUSP5 E2F2 EFEMP2 EGR1 ELL3 ENKUR ESRP2 EXOC1L EXOC3L1 EXPH5 FAIM2 FAM111B FAM180A FAM222A FAM228B FAM90A1 FBN1 FBXO28 FBXO32 FDFT1 FEN1 FGB FGG FGL2 FHIT FILIP1L FLRT1 FMN1 FMNL1 FN1 FOLR3 FOS FOSB FOXD4 FOXD4L1 FOXF1 FSCN1 FSIP1 FSIP2 FTCDNL1 GABARAP GARIN1B GBP2 GDF9 GFAP GGT7 GIMAP4 GIMAP7 GINS3 GIPR GLIS1 GLT8D2 GLYATL1 GMFB GNG7 GPR137C GPR173 GPR68 GPR75 GPT GPX3 GREB1 GSTO2 GULP1 GXYLT1 H2BC11 H4C8 HAVCR2 HDAC10 HDAC9 HEPH HES2 HGFAC HIGD1B HIVEP2 HK2 HLA-DMA HLA-F HNF1B HOXA7 HPD HRNR HSF1 HSPA1L HTR4 HYKK ICA1L ICAM5 IGFBP3 IGSF23 IGSF3 IGSF9 IL17RD IL18R1 IL1A IL1B IL6 IMP3 ITIH3 JAK3 JAKMIP3 JPH2 KAT2B KCNAB3 KCND3 KCNH4 KCNN4 KCP KDM3A KDM6B KIAA0040 KIAA0319 KIAA0825 KIF17 KIRREL3 KLC3 KLF9 KLHL4 KLRC2 KPRP KRABD2 KRT7 KRT79 KRTAP4-8 LBHD1 LCMT2 LCN10 LCTL LENG1 LGALS3BP LIF LIMCH1 LIPC LIPG LIPH LIPT2 LMTK3 LOC122539214 LRRC37A3 LRRC71 LSR LTF LXN LYPD5 LYRM9 LYSET LYSMD2 LYVE1 M1AP MAGEB1 MAGI1 MAK MAP2 MASP2 MATN2 MCM4 MEDAG MEI4 MFAP4 MIOX MMACHC MMP11 MMRN1 MORN3 MRPL53 MSLN MST1 MTARC1 MTSS1 MTTP MUC15 MUC5B MYD88 MYL2 MYL9 MYO15A MYOM1 MZB1 NCKAP1L NCOA5 NDUFV2 NES NFASC NFIL3 NFKBIZ NGFR NKX6-1 NLRC4 NOG NOX1 NPIPA7 NPR3 NR1D1 NR4A1 NR4A3 NR5A2 NRP2 NRXN2 NRXN3 NTF3 NTNG2 NUTM2D ODAD1 OMG OPLAH P2RY2 PAIP2B PAK3 PAK5 PCED1B PCLO PDE7B PDK4 PDZK1IP1 PER1 PGA5 PGBD4 PIM1 PLA2G6 PLEKHB1 PLEKHG4B PLP1 PLPP7 PLXNA4 PLXND1 PNPLA3 PODXL POSTN PPM1F PPM1J PPP1R10 PPP4R4 PRCD PRICKLE1 PRKCG PRR22 PRRC2A PRXL2B PSD PSMA6 PTGES PTGS1 PTGS2 PTP4A3 PXMP2 RAB11FIP4 RAB39B RAB3A RAP1GAP RASSF9 RBL1 RBMS3 RDH5 RELB RELN RGS18 RGS5 RHCE RIBC2 RNF112 RNF151 ROBO4 RSPH1 RTL5 RUMY1 RUMY2 RUMY3 RUMY4 RYR3 SAMD5 SAT1 SAXO2 SAXO4 SBSN SCG2 SCNN1A SCUBE1 SDR42E1 SELENOH SEMA3C SEMA3E SEMA3G SEMA5A SERPINA5 SERPINB7 SERPINF1 SETD6 SFXN2 SGCZ SHLD3 SHOC1 SIGLEC14 SKP2 SLC13A2 SLC16A12 SLC16A14 SLC1A3 SLC26A1 SLC26A2 SLC26A5 SLC39A7 SLC44A4 SLC47A2 SLC67A1 SLC6A17 SLC6A4 SLC9B1 SLCO1B3 SLIT2 SLIT3 SMARCD3 SMIM17 SMIM3 SNTG1 SOX15 SPANXC SPDYE12 SPMIP1 SPNS2 SPOCD1 SPP1 SPTBN5 SPX SRRM3 SRRM5 SSTR1 ST6GALNAC6 STAC2 STAMBPL1 STXBP6 SULT2B1 SUMO4 SUN3 SUSD2 SVEP1 SWAP70 TAF9 TBX19 TCAF2 TCF19 TCP11 TCP11L2 TECTA TEKTIP1 TENT5B TEX14 TEX19 TFDP1 TFPI2 TIGD5 TIPIN TLCD2 TLR1 TMEFF2 TMEM154 TMEM178A TMEM184A TMEM240 TMEM74B TMEM8B TMEM9B TMOD2 TMPPE TNFAIP6 TNIK TOPORS TRPC4 TRPV2 TSC22D3 TTC4 TXNIP UBE2V1 UBE2V2 UCP3 UHMK1 UNC119B UNG UPB1 VSIG2 WDFY4 WDR76 WNT9B XDH ZBTB22 ZC3H6 ZCWPW2 ZDBF2 ZFHX2 ZFP36 ZNF124 ZNF132 ZNF14 ZNF268 ZNF367 ZNF383 ZNF474 ZNF551 ZNF567 ZNF587B ZNF784 ZNF860
Column: 11658_2021_283_MOESM5_ESM.xlsx-HG_HY-vs-shJMJD1A_HG_HY_DESeq2-Unnamed_1
Caption: glucose and hypoxia. In analysis by RNA-seq, using a threshold adjusted to p < 0.0**5**  Additional file 5: Table S4. List of genes that are differentially expressed after JMJD1A knockdown of HUVECs exposed to high-glucose and hypoxia treatment (p < 0.05)

Genes (11): ATF3 BCL6 DDIT3 E2F2 EGR1 FOS FOSB HOXA7 HSF1 NR4A1 RELB
Column: 11658_2021_283_MOESM8_ESM.xlsx-Diff_TF-Unnamed_1
Caption: Next, we identified 39**8**  Additional file 8: Table S7. List of transcription factors that are differentially expressed after JMJD1A knockdown in HUVECs exposed to high-glucose and hypoxia treatment (P < 0.05)

Genes (1198): A1BG AARS1 ABCC2 ABCG2 ABHD15 ABLIM2 ABTB3 ACP5 ACR ACSM5 ACY1 ADA ADA2 ADAM12 ADAM8 ADAMTS13 ADAMTS17 ADAMTS6 ADAT3 ADGRL3 ADM ADORA1 ADORA2A ADSS1 AFAP1L2 AHNAK2 AIFM2 AKAP12 ALDH1L2 ALDOA ALDOC ALOXE3 ALPK3 AMH AMIGO1 AMN AMPD3 AMTN ANAPC2 ANGPT4 ANGPTL2 ANGPTL4 ANK1 ANKLE1 ANKRD37 ANKRD44 ANKRD55 ANKRD63 ANO7 ANO9 AOX1 AP5B1 AQP6 ARFGEF3 ARHGAP30 ARHGAP40 ARHGEF38 ARID3B ARL14 ARLN ARMC7 ARNT2 ARRB1 ARRDC3 ARTN ASF1B ASIP ASNS ASPDH ATF3 ATF4 ATG9B ATL1 ATOH7 ATOH8 ATP2A1 ATP4B ATP6V0D2 ATP8B4 ATPSCKMT B3GALT9 B3GAT1 B4GALNT1 B4GALT4 BACH1 BAHCC1 BAIAP2L2 BCAS1 BCL2 BCL2A1 BCL6 BEX2 BHLHE40 BIK BIRC3 BLK BMAL1 BMF BMP4 BMP8B BMPR1B BMX BNIP3 BNIP3L BOC BRICD5 BRME1 BTBD18 C11orf71 C11orf86 C11orf91 C16orf89 C17orf107 C19orf73 C1QTNF8 C1orf116 C1orf21 C21orf58 C3AR1 C3orf18 C8G C8orf34 CA9 CABLES1 CACNA1B CACNA1G CACNA1I CACNB2 CACNG8 CALHM5 CALML4 CAPN11 CAPN14 CAPS CARD14 CARD9 CARMIL3 CARS1 CASS4 CBX2 CBX6 CCDC142 CCDC146 CCDC148 CCDC160 CCDC17 CCDC196 CCDC69 CCDC70 CCDC87 CCDC89 CCIN CCL20 CCL7 CCM2L CCN2 CCN3 CCN5 CCNE1 CCRL2 CD160 CD177 CD207 CD22 CD226 CD27 CD300E CD37 CDA CDC25A CDC42EP2 CDCP1 CDH15 CDH17 CDHR2 CDK15 CDK18 CDRT15 CEACAM20 CEBPA CEBPB CEBPG CEL CELSR2 CEP126 CEP19 CEP295NL CFAP157 CFAP161 CFAP184 CFAP43 CFAP44 CFAP45 CFAP58 CFAP92 CFAP96 CGN CGNL1 CHAC1 CHIT1 CHMP4C CHRM3 CHRNA10 CHRNB2 CHST1 CHST6 CIAO2B CIITA CIMAP1C CIMAP1D CKB CLCA2 CLDN10 CLDN2 CLDN4 CLDN5 CLEC18A CLEC2B CLIC2 CMKLR1 CMTM1 CNDP1 CNKSR3 CNTF COL11A2 COL15A1 COL9A3 CORT COX19 COX6B2 CPM CRACDL CREB3L3 CREBRF CREG2 CROT CRY1 CRYBB3 CSF3 CSN3 CSRNP1 CT55 CTSG CXCL8 CYB5D1 CYP1A1 CYP26B1 CYP2E1 CYP2U1 CYP3A5 CYP4F2 DARS1 DBNDD2 DCAF8L1 DCAF8L2 DCST1 DCST2 DDI1 DDIT3 DDIT4 DDN DDX50 DEMA1 DEPP1 DHDH DHH DLK2 DNAAF8 DNAH1 DNAJB7 DNASE1L2 DOCK3 DOK3 DOLK DPEP2 DRC11 DRC12 DRD4 DTNA DTX4 DUSP1 DUSP4 DUSP5 DUSP6 DUSP8 E2F2 EDEM3 EFCC1 EFL1 EGLN1 EGR1 EID3 EIF1 EIF2S2 EIF4EBP1 EIF4EBP2 ELFN2 ELL2 ELL3 EME2 EMILIN1 ENDOU ENKUR ENO2 ENO4 EPN3 EPPK1 ERO1A ERRFI1 ESM1 ESRP2 ETS1 ETS2 EVI2A EVI2B EXOC1L EXTL1 F10 F3 FAIM2 FAM110D FAM111B FAM13A FAM149A FAM162A FAM167B FAM186B FAM216A FAM219A FAM222A FAM3D FAM43A FAM78B FAT2 FAXDC2 FBXL18 FBXO32 FBXO43 FEM1C FEN1 FERMT2 FERMT3 FEZF1 FGF18 FGF5 FGG FHL2 FILIP1 FILIP1L FLACC1 FLRT1 FLRT2 FOLR3 FOS FOSB FOXD4 FOXF1 FOXH1 FOXL1 FOXQ1 FOXRED2 FRMPD2 FSTL4 FZD8 G6PD GAB2 GABPB2 GADD45A GADD45B GAL3ST4 GALNT12 GALNT9 GARIN1A GARRE1 GARS1 GAS1 GAS2 GAS2L2 GBE1 GCK GCNT3 GDF7 GDPD3 GFAP GFI1 GHRL GIMAP1 GIMAP4 GIMAP6 GIMAP7 GINS3 GJC2 GLCCI1 GLI1 GLIS2 GLP2R GLTPD2 GMPR GNA15 GNB1L GNB3 GP1BA GPAM GPCPD1 GPI GPLD1 GPR146 GPR156 GPR160 GPR17 GPR39 GPR68 GPR75 GPRC5A GPRC5D GPX3 GREB1 GRIN1 GRIN2C GRIN3B GRM5 H2BC4 H2BC7 H4C14 HAVCR2 HECW2 HEPH HERPUD1 HES2 HEY1 HEY2 HIGD1B HILPDA HK2 HKDC1 HLA-E HMCN2 HOPX HOXA13 HOXA2 HOXA6 HOXA7 HOXB13 HOXB9 HOXD3 HPCAL1 HPS6 HS3ST1 HSD17B1 HSD3B7 HSF1 HSPA12B HSPA1L HTR4 HTRA3 HVCN1 HYAL1 HYAL2 HYAL3 HYPK ICAM1 ICAM2 IFNE IFRD1 IFT27 IFT70B IGF2BP1 IGFBP3 IGFL4 IGSF10 IL11 IL12A IL13RA2 IL1R1 IL1RAP IL20RB IL22RA1 IL33 IL6 IL6R INAFM2 INHBA INO80B INSIG1 INSIG2 IQCE IQCJ-SCHIP1 IQCN IRAG1 IRF6 IRF7 IRF9 ISM1 ITGB3 ITGB8 ITPR1 ITPRIPL1 IVNS1ABP JDP2 JMJD4 JPH2 KAT6B KATNAL2 KCMF1 KCNAB3 KCNB1 KCNC3 KCNIP2 KCNJ11 KCNJ12 KCNJ14 KCNK12 KCNK3 KCNMB3 KCNMB4 KCNN3 KCNQ4 KCNT1 KCNT2 KCTD12 KCTD16 KCTD19 KCTD4 KDM3A KDM4B KDM7A KDR KIAA0825 KIRREL1 KISS1 KLC3 KLF5 KLF7 KLHDC8B KLHL24 KLHL4 KPRP KRABD2 KRT32 KRT33B KRT34 KRT81 KRTAP4-8 KSR2 KY L3MBTL2 LAMC3 LBHD1 LCMT2 LCN10 LDHA LDLRAD2 LDLRAP1 LEAP2 LGALS2 LGALS9 LGSN LHX1 LHX2 LIF LIMCH1 LIN37 LIPG LIPI LMO2 LMOD1 LOC102724428 LOC122539214 LOC124906010 LONRF2 LOX LOXL2 LPAR6 LRFN1 LRRC15 LRRC17 LRRC32 LRRC45 LRRC63 LRRC69 LRRC71 LRRN2 LSMEM2 LTBP2 LURAP1L LXN LYL1 LYNX1 LYPD5 LYRM9 MACIR MAFB MAFF MAGEB6 MAGEC1 MAL2 MAMDC2 MAP2K3 MAP3K11 MAP3K15 MAP3K7CL MAPK13 MARCHF3 MAT2A MAVS MB21D2 MBD3 MCIDAS MDGA1 MDH1B MEDAG MEGF11 MEGF8 MEGF9 MEN1 METRNL METTL9 MEX3B MFAP2 MFAP4 MGAT4C MGP MIOX MMACHC MMP10 MMP24 MMRN1 MMRN2 MN1 MOBP MOV10L1 MRAP MRGPRX2 MRM1 MROH6 MRPL53 MSANTD3 MSR1 MSRB1 MSTN MT1X MTARC1 MTCL2 MTHFD2 MTHFR MTUS1 MUC13 MUSK MXD1 MXI1 MYBPH MYCBPAP MYCT1 MYD88 MYH3 MYH7B MYL5 MYLK4 MYO15A MYO1E MYO5C MYRIP NAP1L2 NAPEPLD NCOA5 NDRG1 NDRG4 NEDD4 NEDD9 NEIL1 NEK9 NES NEURL1 NFIL3 NGFR NHLH1 NHSL2 NKD2 NKPD1 NKX2-2 NKX2-3 NKX3-2 NLGN3 NOP2 NOTCH2NLA NPAP1 NPC1 NPIPA7 NPIPB13 NPW NR1H3 NR2F1 NR4A1 NR4A3 NRG2 NRIP1 NRROS NRSN2 NRXN2 NT5DC2 NTN5 NTSR1 NUDT6 NUTM2A NUTM2D NYNRIN OAS1 OAS2 OAS3 OBSCN OGFOD2 OLFML2B OMG OMP OPRL1 OR1J4 OR1L8 OR1Q1 OSR1 OTOA P2RX6 P2RY2 P2RY6 P4HA1 PADI3 PANK1 PAPPA2 PARD6A PARD6G PAWR PBX1 PCDH19 PCDHA4 PCDHGA1 PCDHGA10 PCDHGC3 PCK2 PDE1C PDE8B PDGFRB PDK1 PDK4 PDLIM4 PDZK1IP1 PECAM1 PER1 PER2 PERM1 PEX5L PFKFB4 PGA5 PGBD4 PGK1 PHETA1 PHGDH PHOSPHO1 PHYHD1 PIH1D2 PIK3C2G PIK3R3 PIM1 PIR PJVK PKD1L1 PKD1L2 PKDCC PLAT PLAUR PLEKHA2 PLEKHF1 PLEKHG4B PLEKHG6 PLEKHH1 PLIN4 PLPP3 PLPPR5 PLVAP PLXNA4 PLXND1 PMFBP1 PNPLA7 PODNL1 PODXL2 POFUT4 POLN POLR2A POLR3H POP1 POPDC2 POSTN POU3F2 POU4F1 POU5F2 PPFIA4 PPFIBP2 PPIF PPM1F PPM1L PPP1R10 PPP1R15A PPP1R16B PPP1R3B PPP1R3G PRAM1 PRICKLE2 PRLR PROC PROSER2 PROX1 PRR22 PRR29 PRR33 PRRT3 PSAT1 PSMA6 PSMB8 PSME2 PSTPIP2 PTCH2 PTGDR2 PTGDS PTGIS PTGS1 PTGS2 PTP4A1 PTPN6 PTPRN PTPRR PTPRT PTRH1 PVR PYGM QPRT QRICH2 RAB11FIP4 RAB36 RAB39B RAPSN RASGRF1 RASSF4 RBKS RCAN1 RDH12 RDH5 REC8 RELB RELN REM1 REN RERG RETREG1 RFPL4B RHBDL1 RHCE RHOBTB2 RIBC2 RIMS1 RIMS3 RIPOR3 RNASEH2B RND3 RNF169 RNF19B RNF32 RP1 RPL26 RPP25 RPS18 RPS29 RPS6KL1 RPS9 RPUSD1 RRAGB RRS1 RSPH14 RTL5 RTL9 RUNDC3B RUNX1 RUSC2 RYBP RYR3 S100A5 SAMD15 SAMD5 SAPCD2 SARM1 SAT1 SBK3 SBSN SCFD2 SCHIP1 SCN1A SCNN1D SDCBP2 SDK2 SDR42E1 SEC14L5 SELP SEMA4B SEMA4G SEMA6B SENP8 SEPTIN3 SEPTIN4 SERPINB7 SERPIND1 SERPINE1 SERPINE2 SERPINF1 SESN2 SETD6 SETSIP SEZ6 SFPQ SFXN2 SFXN5 SGK1 SGPP2 SGSM1 SGSM3 SH2D3C SH3RF1 SHB SHC3 SHE SHOC1 SIK1 SIRPB1 SIRPG SIRT4 SKIDA1 SKOR1 SKP2 SLAMF9 SLC12A5 SLC16A12 SLC16A13 SLC16A8 SLC17A7 SLC1A1 SLC1A3 SLC22A13 SLC22A14 SLC23A3 SLC25A34 SLC26A1 SLC26A2 SLC26A9 SLC27A3 SLC2A1 SLC2A14 SLC2A3 SLC31A2 SLC35B3 SLC37A2 SLC38A4 SLC39A7 SLC3A2 SLC45A1 SLC46A3 SLC47A2 SLC4A7 SLC52A2 SLC5A9 SLC6A16 SLC7A11 SLC7A5 SLC9B1 SLCO1A2 SLCO1B3 SLCO2A1 SLITRK1 SLITRK4 SMAD6 SMIM11 SMIM3 SMIM47 SMIM5 SMN1 SMN2 SMS SMTNL1 SNTB2 SNX33 SORCS2 SOX15 SPAG4 SPATA25 SPATA4 SPATS2 SPDYE1 SPDYE12 SPHK1 SPINT4 SPMAP2L SPMIP1 SPNS2 SPON1 SPRED3 SPTBN5 SPTLC3 SPX SRPK3 SRSF1 SRSF2 SSBP2 SSTR5 ST3GAL1 ST3GAL2 ST6GALNAC6 ST8SIA4 ST8SIA5 STAC2 STARD4 STAT4 STC1 STK36 STOML1 STOX1 STPG4 STX19 STXBP6 SUFU SULT1A3 SUMO4 SYNE1 SYNE4 SYNM SYT15 SYT15B SYTL3 SYTL5 TACR2 TAF6L TAF9 TAFA2 TAGLN TAS2R5 TBXAS1 TCAP TCF7 TCHH TCP11L2 TEKTIP1 TENT5A TEX19 TFPI2 TGFB1I1 TGFBI TGFBR1 TGM1 THAP10 THAP7 THRB THSD7A TIGD5 TIPE3 TIPIN TJP3 TLE6 TLR1 TM4SF19 TMED6 TMEM100 TMEM121 TMEM158 TMEM169 TMEM221 TMEM229B TMEM236 TMEM240 TMEM250 TMIE TMT1A TNFAIP6 TNFRSF13C TNFRSF19 TNFRSF1B TNFRSF8 TNFSF15 TOP3B TP53BP2 TP53TG5 TRAF1 TRAPPC5 TREH TRIB1 TRIB3 TRIM25 TRIM36 TRIM47 TRIM55 TRIM66 TRIM74 TRIM8 TRNP1 TRPC4 TRPV1 TSC22D3 TSHZ1 TSNAXIP1 TSPAN10 TSPAN11 TSPAN15 TSPAN2 TSPEAR TTC9 TUBA3D TUBD1 TUBE1 TWIST2 TYSND1 UAP1 UBAP1L UBC UCHL3 UCN2 UCP3 UGCG UNC13A UNG UPB1 UPK3B USHBP1 USP43 USP51 VASH1 VEGFA VEGFC VEGFD VGF VSIG2 VWA5B2 VWF WDFY4 WDR81 WDR97 WFDC13 WFDC3 WNK4 WNT16 WNT3 WWC3 XBP1 XG YJEFN3 YPEL3 ZBED3 ZBTB22 ZBTB32 ZC3H12B ZC3H4 ZDBF2 ZDHHC11 ZDHHC14 ZFP1 ZFP41 ZFP69B ZG16B ZGLP1 ZMAT1 ZNF10 ZNF100 ZNF132 ZNF16 ZNF189 ZNF268 ZNF280A ZNF292 ZNF32 ZNF34 ZNF383 ZNF416 ZNF425 ZNF469 ZNF474 ZNF475 ZNF483 ZNF488 ZNF547 ZNF554 ZNF581 ZNF594 ZNF608 ZNF620 ZNF629 ZNF658 ZNF747 ZNF750 ZNF792 ZNF860 ZNF862 ZNHIT3 ZSCAN31 ZSCAN5A ZSWIM5 ZYX
Column: 11658_2021_283_MOESM3_ESM.xlsx-Normal-vs-HG_HY_DESeq2_diffFilt-Unnamed_1
Caption: were analyzed using DEseq2. When the threshold was adjusted to a p-value < 0.05, 1**3**  Additional file 3: Table S2. List of genes that are differentially expressed after 48-h exposure to high-glucose and hypoxia treatment (p < 0.05)

Paper: PMC8414688
